Paper: PMC11044710
Source: Rummagene, which extracts columns of genes from supplementary tables. Genes are given as human symbols even where the study used another organism, and not in the table's order.

Column: txae050.nxml-Table_2-Genes
Genes (15): ANPEP, CLDN3, IL10, MGA, MUC2, MUC4, OCLN, SLC1A1, SLC1A5, SLC5A1, SLC6A19, TJP1, TLR2, TLR5, TLR7

Column: txae050.nxml-Table_7-Items1
Genes (14): ANPEP, CLDN3, IL10, IL6, MGA, MUC2, OCLN, SLC1A1, SLC1A5, SLC5A1, SLC6A19, TJP1, TLR5, TLR7
